Paper: PMC5257202
Gene lists read by software from the paper's tables and supplementary files (Rummagene). Names were converted to human gene symbols, whatever the organism studied; row order is not kept.

Column: v1.xml-Extended_Data_Table_1-Gene
Genes (22): ABCE1 AFG3L2 ATAD3A ATP5F1A ATP5PB ATP5PO HSPA9 NDUFS3 NIPSNAP1 PHB1 PHB2 SLC25A1 SLC25A10 SLC25A11 SLC25A13 SLC25A22 SLC25A3 SLC25A33 STOML2 TIMM50 TIMMDC1 UQCRC2
